Paper: PMC5923264
Gene lists read by software from the paper's tables and supplementary files (Rummagene). Names were converted to human gene symbols, whatever the organism studied; row order is not kept.

Column: 41598_2018_24863_MOESM2_ESM.xlsx-Supplementary_Table_6-Unnamed_7
Caption: the opposite results in the expression patterns of the protein coding genes (Supplementary Tables **S3**)  Supplementary_Table 1-11
Genes (17): CPT1A PLCD3 PML NKX6-1 ARNT CCNG2 CD14 GLYCTK XRN1 SSB TAF4B CRY2 SOCS4 EIF3J SDC3 TDG NPFFR2

Column: 41598_2018_24863_MOESM2_ESM.xlsx-Supplementary_Table_8-Unnamed_7
Caption: the opposite results in the expression patterns of the protein coding genes (Supplementary Tables **S3**)  Supplementary_Table 1-11
Genes (26): HNF4A NLRX1 PEX11G TUBA4A ATP6V1H SCNN1A ABCG2 F2RL1 GCLM ARRB1 TMEM39A CALD1 BEST2 AGPAT2 PIGA P2RX4 CHST10 PPAT MYL3 SORBS1 RAP1A HEXB VNN1 MINPP1 FCER1G AADAT
